Source: Rummagene, which extracts columns of genes from supplementary tables. Genes are given as human symbols even where the study used another organism, and not in the table's order.

Genes (769): CX3CL1 MAPK13 GATA6 CCL26 APOE DNAJC14 FSCN1 CCL3L1 IL4 ICOS PBX1 FUT4 NOD2 ADCYAP1R1 BATF3 ZNF148 CD1B TTK FGFR1 P2RX1 TNFSF4 MMP13 AREG NRIP3 FADD CLEC9A IL27 PRDX3 BTK F11R IL25 CDH13 CSF1 C3 SMARCD3 MARCKSL1 PRPF38A IRF7 COL1A2 CD34 CCR6 SIRPA CYSLTR1 PTX3 TRAF1 TIGIT ITGA4 ADORA3 KIAA1671 NR4A1 VSIR PDCD1 RNASE3 CXCR1 ZKSCAN5 CCR7 IL6R SOCS1 CXCL11 ENPEP STAT5B CCL28 TEP1 TOP2A TSPAN8 IFNGR1 PHLDA2 ITGAX MALT1 AIF1 ENC1 VRK2 FGF2 CLEC1B CREM PRG3 ACOT1 COL15A1 FGF18 STAT5A CLIC4 CCL25 GK5 CLEC7A ZMPSTE24 PGGT1B FCN1 IL33 CD14 CXCR5 MSH2 MYH4 GATA3 HLA-DMA DUSP6 FPR2 CD69 COL14A1 FCGR3A CDH4 PGLYRP1 ALCAM NFATC2 LAMP3 OLR1 ACOD1 ANXA1 MMP9 TNFSF9 CCL3 LTA4H FCAR PIK3CG EIF2B4 HPGDS CYP1B1 MRPS5 ROS1 DAGLB ITGAM LGALS3 RAD51 CTTNBP2 H2AC18 CAV1 TNC PIM2 PLAUR GCH1 PTGS2 ETS1 TGM2 IGF2 KITLG CSF1R FEM1C IL1A BMP8A HAVCR2 SERPINB9 VEGFC XCR1 IRF5 ANXA4 CD28 JAML IL18R1 RBP1 FAF1 IL4I1 ENPP2 CXCL16 HIP1R NOX3 MMP12 ITGB1 HIF1A PRKCI IKZF1 MAP3K14 KALRN LIF GPR183 MPEG1 CDC20 TLK2 HLA-DRB3 G6PD HDAC3 CXCR3 S100A4 MRC1 MAPK12 SELL CXCL3 RUNX2 ID1 CD1C S100A11 RAB20 TNFAIP6 S100A8 NFYC BMP6 VTCN1 PROS1 CD40 CCL20 PTPRC PFDN6 SELP CEBPD SERPINE3 ANOS1 STAT4 HIVEP1 ATF3 KLK3 IL15RA CCNB2 FYN INSIG1 AKAP13 MYD88 CSF3 IL5RA KIT PPIA CMA1 NKG7 POLR1F FPR1 BATF MMP8 RIPK2 PTGER2 PTGDR2 CXCL1 GATA1 NFATC1 SERPINB6 NFKB1 GEM IL10RA BTLA STING1 MAFB ADGRE1 C1QA NDUFA7 INSR MERTK CCN1 CD276 NR2F6 HLA-DOB BCL2 TUBB CNKSR1 IFNB1 CXCL13 IL18 PDCD1LG2 DPP4 CD209 CD74 SERPINB2 MMP10 EDC3 NOL7 HLA-DQA1 SQSTM1 CXCR6 RAPGEF4 ALOX5 RASAL1 TREM1 GRN ANGPT2 NAMPT RHOC COL11A1 CCL4 SERPINE1 SPTBN1 ISG15 HOXD4 EGR3 TFCP2 FGF7 FLT3 TREX1 PTPN14 ADAMTS12 CXCL5 CXCL8 HES1 CDH5 CLC STAB1 MET ID3 SOCS2 IL5 TERF2IP TNFRSF9 TLR2 COL10A1 CCL27 ADAMTS4 IL1RAP BIRC2 ADAMTS14 SAA1 HAVCR1 CD40LG PSME2 S100A10 CCL19 SIGLEC5 CASP7 HLA-DMB HLA-DRA SERINC2 NFKBIA PROK2 TMUB2 FBXL7 IL1R1 CEBPB EIF4EBP2 IL9 NOX4 TLR4 NECTIN2 TAP1 CD1A CPA3 TXNDC16 FCF1 CCL7 IDO2 MAP3K4 MMP19 ZNF346 AGK MAPK11 COL4A2 CD84 SPRY2 HBEGF RAF1 ADAM19 CEACAM1 IL6 SP4 EN1 ICOSLG CXCR2 CD44 IRF1 NOD1 C5 CDKN1A ARMC1 SGPP1 PCLAF COL3A1 TRIM39 ACOT11 RHOG CRABP2 AMMECR1L FABP4 SAP130 SKI CTSS IFNG PRRX1 SMAD2 FPR3 TLR10 TUBA1A ZNF143 GUSB CASP1 ACLY GPATCH3 COL4A1 HGF IL12A MYC MIF CLDN1 JAK3 CD244 CSTB CSF3R MTMR14 NFKBIZ FCGR1A HES4 TLR7 RGL1 MX1 TNFRSF1A LPL CCR2 GOLIM4 ADAMTS2 CTSG PDGFRA ZNRF2 EGF KRABD3 CX3CR1 PTPRK LDLR PELI1 ANGPT1 FLRT2 ELL2 DAXX CCL17 KLRK1 CCN2 WAS TLR3 TNFRSF11A IL27RA C1QC IFNA2 NCF2 TIMD4 CCL8 KLF4 CD180 ARG1 TRAFD1 RASGRF2 RETNLB IRF8 ID2 RGS1 CASP10 VEGFA IRF2 CETP HDC PRKCA CCL11 IL1B SCIN SDHA LTB CDH1 CCL2 TNFRSF8 CD80 MS4A2 MAP2K1 LRP5 IL3 CCL13 GNAI3 GTF2H2 ARHGEF6 CXCL9 C4A RICTOR PDZK1IP1 TNFSF10 CNOT4 ZNF77 C5AR1 FCGR2B CD36 MX2 LST1 CD68 COL17A1 LAT2 STK17A CD86 PTAFR MYOD1 PTPRB ADAMTS9 STAT3 CD38 TNFAIP3 VWA5A YES1 TAP2 BID HMGB1 YAP1 IFNAR1 TRAF2 CYTIP FGF10 PSMB9 CCL24 RND3 IRF3 ITGA5 TPSAB1 MARCO CD83 BCL10 IL1R2 NECTIN1 TNFRSF12A SFRP4 CTSD ARF6 CTNNB1 ERG EGR2 GATA2 MAP2K2 MAP2K4 MSC SOCS3 JAG1 ERCC1 USP18 IL22 TLR9 IL17RA CCL15 GADD45B SMAD7 TSPAN7 PBX3 TIMP3 IL23A LIPA FZD9 CCL18 TLR1 HNF1B SPHK1 HRAS HSPG2 HPGD IL33R NR4A2 PYCARD ADAMTS3 POLR2A ADAMTS1 FZD6 LAT RAB3D TNF NDC80 TNFRSF4 FAS ADORA2A CYBB CTLA4 CSF2 RHOJ FURIN PDE4A CD151 C1QB RGS6 SLC16A6 CCL16 CNOT10 ABCF1 CXCL14 MOB3C PTGS1 FOSL1 ADGRE5 MRC2 SYK ADAMTS17 TEK EMP1 ARHGEF28 H1-2 TRAF6 DUSP2 KIF20A FN1 SELE DDR2 IDO1 IL21R THBD COL12A1 COASY ZC3H14 RNASE2 ITGB7 HPRT1 HLA-DPB1 CCR1 FOSB IL4R CD1E CASP5 ALAS1 DES LTA PTGDR BCL6 TXN LAG3 RIN2 LAMB2 CEBPA EPHB6 S100A9 JUN MAPK14 PF4 FCGR2A VASP NLRP3 MAN2B1 MCM5 PRDX1 TNFRSF1B IKBKE NOS2 NFKBIE CCL22 MAFF SEMA4B HDAC6 DDX50 FZD4 IFNAR2 TNFAIP8 SEMA5A ZFP92 ALOX5AP BIRC3 CDH2 CCR4 ITGAL TRIM9 FLNB EDN1 FCER2 IL3RA TUBA4A STAT6 SKIL ADAM8 SEMA4A CSF2RA SERPINB7 TGFB1 MOK PDGFA NMB CD27 CLEC5A CTSL PLAU CD274 TNFRSF14 ITGB2 NUBP1 BTG2 FCER1A PPARG CTSA ALOX15 PSMB8 LRP6 ELANE LAPTM5 TGFA CCR8 SF3A3 OSCAR COG7 RGS16 CDH11 S1PR1 NGF IFIT1 PRG2 CD47 CRIP1 CC2D1B STAT1 CCL21 IL1RN PTGDS VAV2 GPR65 LTB4R NR1H3 ICAM1 HLA-DPA1 CCL5 FASN CXCL6 TLR8 CCL1 IGF1 VCAM1 TBP TREM2 MS4A1 ABCC8 CAMP IRF4 B4GALT4 IL13 ELOVL6 TAPBP ERCC3 TLR6 SMAD1 SIGLEC1 GSN C3AR1 CYP3A4 CEACAM8 ACOX1 MPO MMP1 CEBPG TM7SF3 CBR1 DUSP1 DHX16 CXCL12 ACAD10 CCL23 IL15 IL10 TGFBR3 OSM AOAH FLT1 CCRL2 TLR5 NOX1 LAMB3 GZMA CXCL10 HLA-DQB1 LOXL2 SELPLG VAMP2 CD99 IER3 KLF10 CCL14 BIRC5 CCR5 VAV1 CXCL2 EPX CD70 NFIL3 PDGFB FBP1 CNN2 DNAJB6 IL2 IL12B LTB4R2 SEMA6D CD163 CD247 MAP2K3 CCR9 CXCR4 SESN1 NCOR1 CALR GLG1 USP39 KCNAB1 HDAC5 DHRS3 CCR3 TYROBP
Column: NIHMS2036563-supplement-Supplemental_Doc_2.xls-Gene_and_Probe_Details-nCounter_Human_Myeloid_Innate_Immunity_V2_Panel_-_Gene_and_Probe_Details

Genes (729): PROK2 EMP1 LAMP3 ICAM1 ADAMTS12 IL27 BIRC5 IFNAR1 ACOX1 MX2 CSF1R CDH11 CAMP PTPN14 SOCS1 CD47 ZFP92 TNFAIP3 CD1B MRC2 LAT TNFRSF1B IL17RA CSF2RA CXCR6 TSPAN8 LRP5 GTF2H2 ANOS1 MYC HRAS IER3 FCER1A CDKN1A TEP1 PSME2 LGALS3 VASP CEBPB PHLDA2 CAV1 NFIL3 RNASE3 CCR1 SCIN S100A8 STAT5B S100A9 CXCL3 INSR CCR3 KITLG MRC1 VAV1 FCGR1A TLR5 CD1E H1-2 ADAMTS17 PTPRB CD44 HPGDS BCL6 CCL18 CD244 NR4A1 IGF1 HAVCR2 CX3CR1 HDC TNFSF9 IL1RAP TXNDC16 CXCL6 FASN CBR1 TLR1 CCR5 PLAU GRN ACLY CDH1 HES4 ITGB2 SAA1 FLNB RASGRF2 ADGRE5 SIGLEC5 RAD51 TLR6 CCL3L1 EGR2 CD36 LAT2 LAG3 PDGFA CXCL13 CXCL14 TLR8 PDE4A PROS1 PGLYRP1 S1PR1 KCNAB1 MOK FAS CNN2 CCR9 TOP2A NFATC1 BATF3 GATA6 RHOG CSF3R ANGPT2 FGF10 FPR1 ANXA4 TPSAB1 GPR183 HAVCR1 IL1RN TNFRSF8 NCF2 ITGAM IL10RA CCL13 XCR1 VTCN1 ARF6 FPR2 ARMC1 FCAR TNC CTSL IFNA2 IL5RA PELI1 ID1 PTPRC CD163 IL3RA CRABP2 NECTIN1 HMGB1 DUSP1 FCGR2B PDCD1 DAGLB TLR2 COL14A1 ICOS SERPINE1 CCL21 CASP7 SERPINB2 CEBPA CRIP1 BTLA TLR10 MAP3K14 IGF2 PDGFRA MMP19 MMP10 IL5 NFKBIA MMP9 FZD9 RIPK2 PDGFB TIMD4 ITGB7 NDC80 ALOX15 MARCO IKBKE IL4R ADCYAP1R1 TAP1 IDO2 ADAM8 NMB ADORA2A SPTBN1 VSIR RAB20 ADORA3 ACOT11 ALOX5 ITGB1 CSF3 BIRC3 IL1B NDUFA7 IL27RA HLA-DPB1 MMP12 COL3A1 STAB1 CLEC9A AIF1 SERPINB6 CD69 NFATC2 FLT1 RGS1 CD276 IFIT1 CDH2 ADAMTS14 MAP2K1 IDO1 TNFRSF12A B4GALT4 CCL24 SPRY2 IKZF1 CLC NGF RETNLB CXCL2 CCL3 ALCAM CDH13 IL12A GEM CD1C TLR9 MSC PRKCA HSPG2 CALR IL6 DUSP2 EDN1 FCER2 PBX1 FSCN1 MAFF ZMPSTE24 TNF TREX1 FZD6 MAP2K4 EPHB6 MARCKSL1 STAT1 CCRL2 HOXD4 CD83 SELPLG SMAD7 CD28 PTGDR RAB3D PRRX1 COL4A1 KLF4 CCL2 DES CXCL11 SLC16A6 BCL2 PDCD1LG2 CTTNBP2 GADD45B NR4A2 NKG7 TRIM9 CSTB APOE HLA-DMA ZNF77 TXN ALOX5AP SERPINB9 FGF2 FPR3 IFNB1 TRAF2 PRKCI TTK DNAJB6 CASP1 MX1 FUT4 IRF2 CD151 PSMB9 RUNX2 LTB CTSG COL11A1 CD84 LAMB3 CD274 IL10 TM7SF3 ELL2 GPR65 ADAMTS4 CTNNB1 MMP1 IL23A MAP2K3 IL25 TGFA PDZK1IP1 SQSTM1 GATA1 ARHGEF28 CD68 CD27 TRAF6 STAT3 GLG1 ADAM19 SMAD1 DPP4 FN1 TGFBR3 CD86 IL13 INSIG1 TRAF1 C5 PRG3 KLF10 NOD1 NOX4 CD247 HIVEP1 GATA2 HLA-DOB BMP6 IFNGR1 AKAP13 IL18 MS4A1 CD209 C3AR1 RIN2 TUBA4A FCGR3A IL4 PGGT1B SERPINE3 NOS2 C3 PYCARD IRF1 AREG EIF4EBP2 COL15A1 STAT5A NFKB1 ENPEP HLA-DQA1 TAPBP EGR3 ACOD1 MMP13 AOAH MYD88 KIF20A JAK3 CDC20 RGL1 PTGDS BID ITGAX KRABD3 HLA-DQB1 CPA3 IRF7 PTGS2 SEMA5A STING1 CXCL16 IL15 CD40LG SERPINB7 ELOVL6 CEBPD ZNF148 RNASE2 CX3CL1 FAF1 RGS6 CD180 CCR8 DAXX MMP8 ABCC8 SELP CCL19 CCN1 OSCAR TEK ARHGEF6 HGF SIRPA ADAMTS2 C1QC PTGER2 F11R RHOC VEGFA MAPK14 CEBPG COL10A1 CCL28 IRF5 CCR7 NFKBIE FURIN CLDN1 MAPK11 PTX3 PTGS1 DDR2 NR1H3 RHOJ MERTK CEACAM8 FZD4 COL4A2 MS4A2 CTSA TNFRSF14 TLR3 SEMA6D MET PRG2 IL12B ACAD10 CDH5 LRP6 STK17A FGF7 CNKSR1 FOSL1 SEMA4A TFCP2 SMARCD3 HES1 SP4 ELANE BIRC2 FLT3 NCOR1 TREM1 IFNAR2 NRIP3 CCL22 SIGLEC1 NOD2 TNFRSF4 CCL20 PIM2 SPHK1 ICOSLG CSF2 PBX3 HPGD GCH1 MPEG1 GK5 CCL26 JUN HIF1A RAPGEF4 SMAD2 ACOT1 IL9 BTG2 NAMPT FABP4 JAG1 POLR1F CYBB FEM1C TNFRSF1A CXCL9 CXCR3 IL1R2 GZMA HLA-DRB3 PTAFR MYOD1 CCNB2 HLA-DMB LTA4H CCL17 ANGPT1 ITGA4 RICTOR RASAL1 KLRK1 ITGAL FCN1 CD40 BCL10 CXCL1 KLK3 WAS STAT4 CYTIP MAPK13 KIT ARG1 KALRN VAMP2 ERCC1 S100A10 LAPTM5 IL1R1 MAPK12 MALT1 NOX1 ANXA1 FOSB IL15RA ZNRF2 CCL8 CCL14 IL33R SGPP1 CASP10 PRDX3 EPX COASY VRK2 EGF RBP1 CLEC5A TNFAIP8 CCR4 RND3 ITGA5 IL22 CCL11 PFDN6 VEGFC CYP3A4 CXCR2 CYSLTR1 FLRT2 MIF CCL1 HLA-DPA1 LDLR COL1A2 LST1 TIMP3 TAP2 RAF1 GOLIM4 VCAM1 MAP3K4 CLIC4 HDAC6 EN1 TLR4 TUBA1A S100A4 CMA1 VAV2 TSPAN7 MAFB PLAUR ATF3 TGM2 RGS16 P2RX1 IL2 FBP1 SELL YAP1 TNFSF4 IRF4 ADAMTS1 CYP1B1 SOCS2 HIP1R ADAMTS3 SERINC2 FADD S100A11 FGFR1 TYROBP HLA-DRA CXCR5 CCL4 TIGIT HNF1B ROS1 C4A MCM5 LTB4R LPL LAMB2 CXCL10 DUSP6 BTK GATA3 TERF2IP CD74 FCGR2A IRF8 VWA5A GNAI3 TNFAIP6 SELE KIAA1671 COL17A1 ENC1 C5AR1 FYN PF4 ERG SKI PTPRK SEMA4B CD80 THBD TLR7 CCL23 CD1A CD99 LTA YES1 CD38 PSMB8 CCL27 CCL25 GSN LTB4R2 FGF18 MAN2B1 TGFB1 PPARG TNFRSF11A NFKBIZ SFRP4 JAML MAP2K2 ADGRE1 DHRS3 USP18 IL33 CREM TNFSF10 SYK ISG15 CXCR1 FBXL7 CLEC1B C1QA C1QB CCL7 CSF1 PIK3CG STAT6 CDH4 SKIL MOB3C NECTIN2 CTSS PRDX1 IL21R CTSD TREM2 CCL16 CEACAM1 TNFRSF9 ID2 IL3 CD14 IL1A CETP IFNG BMP8A NFYC H2AC18 LOXL2 CCL5 MSH2 COL12A1 CTLA4 ID3 PTGDR2 SOCS3 ENPP2 CCR6 OLR1 IL4I1 IL6R TRAFD1 CXCR4 CXCL5 IRF3 BATF LIPA ADAMTS9 IL18R1 ETS1 LIF CLEC7A CXCL8 CCR2 CASP5 CD34 NOX3 SESN1 MPO HBEGF NLRP3 HDAC5 OSM NR2F6 CCN2 MYH4 CCL15 PCLAF CXCL12 CD70
Column: NIHMS2036563-supplement-Supplemental_Doc_2.xls-Annotations-nCounter_Human_Myeloid_Innate_Immunity_V2_Panel_-_Annotations; NIHMS2036563-supplement-Supplemental_Doc_2.xls-Cell_Type_Association-nCounter_Human_Myeloid_Innate_Immunity_V2_Panel_-_Cell_Type_Association

Paper: PMC11626613
